Paper: PMC3828857
Gene lists read by software from the paper's tables and supplementary files (Rummagene). Names were converted to human gene symbols, whatever the organism studied; row order is not kept.

Column: jcmm0013-1437.nxml--Gene_symbol
Caption: on single genes credited as being potentially involved in the pathogenesis of these disorders. **Table 1**  Abnormal gene methylation in MPNsABL1CALCAp14 ARFp15p16RbhMLH1hMSH2APCDAPK1NPM1CDH1p73TIMP-2/-3MGTMRASSF1ASHP-1RARBTGFbeta RIIPRV-1CXCR4SOCS1SOCS3
Genes (17): SOCS3, APC, CALCA, DAPK1, SOCS1, MRPL28, ARHGAP24, CD177, NPM1, CXCR4, MLH1, RASSF1, CDH1, RARB, ABL1, MSH2, PTPN6
